Paper: PMC5120669
Gene lists read by software from the paper's tables and supplementary files (Rummagene). Names were converted to human gene symbols, whatever the organism studied; row order is not kept.

Column: v1.xml-Table_II-Target_Gene
Genes (14): AKT1, AKT2, AKT3, EIF4B, EIF4E, EIF4EBP1, MTOR, PIK3CA, PIK3CB, PIK3CD, PIK3CG, PIK3R1, PIK3R2, PTEN

Column: v1.xml-Table_IV-Target_Gene
Genes (16): ALK, AR, EGFR, ESR1, ESR2, ESRRA, FGFR1, FGFR2, FGFR3, FGFR4, IGF1R, KIT, MET, PDGFRA, PDGFRB, PGR

Column: v1.xml-Table_V-Target_Gene
Genes (8): KRAS, MDM2, MDM4, MYC, RRAS, SAXO6, SMAD4, SRC
